Paper: PMC11597620
Gene lists read by software from the paper's tables and supplementary files (Rummagene). Names were converted to human gene symbols, whatever the organism studied; row order is not kept.

Column: nutrients-16-03805.nxml-Table_1-Gene
Genes (9): CCL22, IL4, GAPDH, CCL2, CCL17, IL6, IL13, CCL5, CXCL10
